Source: Rummagene, which extracts columns of genes from supplementary tables. Genes are given as human symbols even where the study used another organism, and not in the table's order.

Genes (2284): BRIP1, NACA2, PPIAL4G, ATP23, EXOSC9, COLGALT2, LRRC34, BBOF1, VPS37A, FBP1, CCL24, SMC5, FAABTP, KCNE3, TUSC3, PHOX2A, UBE2D1, ARL6IP6, KCNAB1, FZD1, STXBP5, NDNF, EFNA5, TMEM212, F2RL2, RICTOR, PRKG1, ACOT12, EID1, KIAA1586, HBP1, GSDMC, SCN9A, PDC, ZDHHC17, DUSP6, NXN, BAG2, PHLDA1, PTPRG, RRM2B, COMMD3, CAPS2, TASOR2, BANK1, FBXO30, LRRTM1, PERP, TRIM48, PRR16, TTBK2, PRELID2, ZFP36L2, WDFY3, KRCC1, CD226, PGRMC2, ERGIC2, SYNJ2, MAD1L1, PCLO, PPFIA2, PROM2, ADGRL4, EXOC6, AIMP1, LUZP1, TTC29, AHR, NEDD4L, LNPEP, OTUD4, FAM227B, SNTB1, ZDHHC21, DLC1, ST7L, KIDINS220, TXNDC16, MALL, ETAA1, STRN, HNRNPU, ZUP1, MARK3, ADGRF3, MAP4K3, HAS2, PRPS1L1, HELLS, OR52B4, CFHR3, SESTD1, CYB5R4, CAND1, CBLL2, GPC6, ASAP1, TRAK1, GARIN2, HS3ST3A1, PTCHD4, ETS1, GAS2L1, SLC25A51, ST8SIA4, L3MBTL3, CENPL, ZNF654, ANXA10, DCAF5, BRINP1, SUGCT, TANC1, AGGF1, C18orf54, DLX2, RIPK2, COPB1, FAM229B, VRK1, MTHFD2L, SKAP1, IFI16, PDGFRA, KLF12, SMIM18, FDPS, PTHLH, MEGF10, NT5C2, H2BC11, NDUFS4, KLHL5, LARS2, ACSL6, LANCL2, TEX9, SCAF8, HSF2, VRK2, CSTPP1, HIPK3, EVI2B, TFPI, SPCS3, MDFIC, RBM26, C1orf21, GFPT1, PCM1, STXBP5L, ATP9A, RELL1, TNFSF4, NRP1, STX17, ECPAS, ORC5, EFCAB5, UST, RAB14, CFDP1, WDFY2, ZBTB9, UBA6, XDH, TGFB3, DGKE, CCDC91, HERC1, NR1D2, UBLCP1, ZNF92, PRKD3, CLNS1A, ANKRD36, LYRM1, MALT1, LMBRD1, IFT70B, ABCD3, TSHB, FBXO48, CD2AP, MARCHF7, RPS6KC1, GIPC2, TIAM2, BOC, IGF2BP2, CNTN3, MKKS, ITGB3BP, TMEM87A, HERC3, FBXL5, NAGA, ZSWIM7, ARL5A, OR8D1, OSMR, COL6A3, CDIN1, MTREX, KLF6, SMLR1, LRPPRC, ZNF266, SCAF11, PPP3CC, CCDC150, SPRED2, FCHO2, SVEP1, HMGB2, DCAF17, SOCS5, TMEM33, ANKRD50, XPO1, ELAPOR2, ANXA7, ASCC3, CACNA2D1, ATP1B3, SERP2, EIF3E, HEATR5A, SPAG9, NEFM, ABHD5, SPECC1L, PTCD2, FBN1, GDAP2, CPEB3, CYTIP, VWC2L, MERTK, APBB1IP, SERPINF1, ZNF644, AASS, MAGI3, ABHD10, ULBP2, CXCL6, DAB2, POLR1F, PPP1R12B, ZBTB20, NAV3, TOX, SLF1, IL15, KLF4, RPS12, USH2A, TENT5A, CUL2, KIF2B, ZNF804A, ZNF280D, VAMP4, KCNS2, RNF180, ADAMTSL1, RGMB, DPY19L2, GNG4, TNFSF18, SPIRE1, FAM228A, EIF4G3, MAP7, IL7, SYCP2, IRAK1BP1, KIF3A, GPR75, GAS2L3, WDR7, COQ8A, TXK, SNRNP27, PRNP, DNAJC9, RASSF8, NEUROD1, GRHPR, STX7, CD44, ZNF385B, COLEC12, RHOBTB2, TNRC6A, B3GAT2, GNAI3, ZYG11A, PEX5L, ALG10, PYURF, SLC60A2, OGFRL1, NRDE2, MBNL1, BCHE, TASP1, BRMS1L, NT5C1B, PHTF2, FOCAD, SNX31, TSPAN3, AKT3, YWHAE, GRAMD2B, AGMO, SRP14, PIEZO2, FSHR, FAP, SUCLG2, FOXP1, CCNDBP1, IER3, RNLS, RDH14, COMMD8, KIAA0825, SLC26A5, CTHRC1, ZDHHC20, TTLL7, EREG, MOB1A, GJA1, SLC26A7, TBX4, SNRNP48, AGTPBP1, VCF1, RFC1, PMCH, HMCN1, CDKN2C, OR52E2, TGFBR2, TNP1, MYCBP2, MTHFS, LYZ, INSL4, KPNA4, PTPRR, IFI44, ZFAND6, PKD2L2, TLE1, MFSD1, RABGAP1L, GOLIM4, ZFP64, CDKL1, PPIP5K2, RASA2, MLLT3, SLC12A2, ALPK2, RSPO3, ARHGAP26, ZFPM2, TMEM61, PCMTD1, SLC7A1, ANXA5, PPP1R3C, ATG7, SPATA16, IL6ST, DIP2B, PLK4, NRXN1, CLUH, STRADB, TAF1A, KCNRG, CXXC5, PCDH7, ETV1, MEX3C, MAB21L1, SAMD9L, RNF138, ACYP2, ABHD13, BNC2, HPS3, RABGGTB, SF3B1, SCG2, FAM117B, EML4, RASGRP3, XPR1, FSIP1, ARAP2, SLC36A4, UTP15, DLG1, RANBP3L, RGS13, SLC16A12, NCEH1, SGO2, MED17, STAM2, NEIL2, RTTN, DPH6, TFB1M, GPM6A, TCF12, LIMS1, IFIH1, PKD2, ESM1, LIPN, ZBTB17, ZNF717, CAMK2D, BCL10, FNBP1, MPDZ, HMBOX1, EMSY, ESCO1, CDC37L1, ZFYVE16, KCNJ2, SNX7, LRRC72, COL1A2, PMFBP1, ZNF365, DNAH5, DKK3, ADGRL2, DOCK4, RAP2A, DEPDC1, SH3GL2, PLOD2, LONP2, BDNF, COQ5, ASZ1, SUZ12, PTGFR, MMP13, ATF6, LAMA2, KCTD9, KDM4C, FOXA1, SLC44A1, TBCK, ZNF148, TNFSF10, C8orf76, SAMD12, STK3, BCL2, BCL6, UTRN, FARS2, BRINP2, ATP13A3, MPZL1, ALPK1, TLL1, SYCP3, AP2S1, DNAJC1, PEX2, ERBB4, LRATD1, ZNF420, ZSWIM6, VAPA, CPEB2, DRD3, SLCO3A1, ZMYM4, CIMIP6, FLACC1, CELF1, NREP, ANKIB1, PRKACB, SMU1, SERPINB2, ST6GAL2, OS9, BICC1, RAI14, RXFP1, RBM33, SSR3, CSGALNACT1, GSK3B, KBTBD6, CREM, MB21D2, NEK1, TSPAN12, MSRA, OC90, LPIN1, GLRX2, TES, FOXG1, DIS3, BMP5, BTBD3, EMC2, LCLAT1, SLC14A2, DACT1, CABCOCO1, EBF1, SLC44A3, MSTN, ATAD2B, PAWR, ADTRP, TXNDC8, LYSMD4, MOXD1, GPR39, SSX2IP, FAF1, GALNT7, C2orf66, TENT5C, FER, OLFML2B, JAK2, FAM133B, SNX4, EMCN, HAO1, MMADHC, TCF7L1, ECHDC1, PLSCR5, KIT, CCDC25, THNSL1, DUSP10, FOXL1, SLMAP, COL15A1, CDH9, ZNHIT6, GNG12, AP1S2, VWA8, NEDD4, NFIL3, HNF4G, GPR176, ANKEF1, ARMH3, IFTAP, BBS10, PRPF38A, RPL22L1, NIPBL, KRTAP19-8, CAMTA1, IPMK, EIF5A2, CXCL1, PTP4A2, FSD1L, MEOX2, JRKL, FHIP1A, CDKN2B, MME, FH, MAMDC2, SLC38A1, CSMD3, TMEM120B, LRRC15, PPP2R5A, COX7A2L, TIA1, ABCE1, ZHX2, FMN2, SYCP1, SH3RF1, RYK, SCYL3, STAC, RELT, KTN1, SRGAP1, TOP2B, ACD, EIF3D, IKZF2, RAP1GDS1, MOCOS, CTAGE1, CYYR1, SHLD2, NF1, NRG3, ATP2C1, PRPF18, ADAMTS1, PTBP2, KLF5, ZNF860, VEPH1, MMAA, CHAC1, ADGRG6, KBTBD3, FNDC3B, ADORA2B, ZFYVE9, RND3, DNAJC15, MMP16, CCDC81, ROCK2, ST14, MAML2, FOXP2, RPA3, ADAM29, SLC4A4, ATP6V1G3, ZNF260, MRE11, PTPRO, CCDC88A, PLD1, USP33, PCCA, MELTF, SNTN, RAB8B, BLTP3B, VPS13B, NDUFV3, HNRNPR, APLP2, NBEA, GUCY1A2, TRAM2, PRKRA, METTL21A, DST, MEMO1, SPTLC2, NLGN1, INTS13, GNAI1, HPGD, LTN1, LHFPL6, ADK, SRPK2, CCDC71L, KITLG, HHEX, PSIP1, ABI2, MMP17, SNX19, ZZZ3, YTHDF2, APBA1, TBL1XR1, CSTF2T, CALCRL, TMEM200A, IFT80, LMO7, YIPF5, FAM171A1, ARHGAP20, TICAM2, HLF, CCDC102B, GRM5, SLFN11, STK17B, DBF4, GDNF, JARID2, ERRFI1, RFESD, PTPRZ1, SERPINB7, ZNF366, TMEM131, WWTR1, GLRX, ADAMTS6, CEP85L, TDRD7, NCOA3, RSBN1, STIM2, TBC1D14, BIRC3, SAMD3, MCHR2, SATB1, IWS1, KIAA0586, C4orf46, SLC35F5, C7orf25, TRIB2, SPOPL, HCFC2, PSMA5, DIO2, CA8, ARHGEF12, APP, KCNQ5, RCHY1, ATP6V1E1, ADAMTS2, WNT16, TCF4, PCNX1, FEM1C, TMA16, AGO3, LCE1A, TMEM45A, NPR3, MAN2A1, RIF1, PTK2, MET, SMYD3, FBXW11, SNRPE, TXNL1, NDUFAF2, CLK1, TSPYL6, CLDN16, HYLS1, SMIM15, SCAPER, TRPM3, GMDS, ZC3H12C, KIFAP3, OGDH, CHCHD6, CNOT4, CDCA7L, FNIP2, BLZF1, TAF4B, MEGF9, PBLD, TENT2, RFX7, CHAC2, ANTXR2, ITSN2, SPRY2, PITX2, TGFBR3, TRIQK, EVI2A, SAMTOR, GSX2, PPARG, COL6A2, FIBIN, XRCC4, MAB21L2, NYAP2, GRID2, VGLL3, BBS9, ZNF608, PCSK1, CCDC68, EID2B, PMP2, ARMH4, GTF2A2, ABRA, KCNA5, MAML3, B3GALT2, ROCK1, DGKB, TAB2, POC5, TP53BP2, TRPC1, PPP4R1, TMEM135, PHIP, REST, RNF6, KMT2E, METTL15, NDUFC1, ARL15, MCEE, VWDE, ALDH1A2, ARL6, ICE2, GRIA2, HHAT, LRRC32, GPD2, LSM6, DDX21, CD83, RBFOX2, CARD18, TLK2, INTU, ADAMTS5, CREBBP, UBL3, INIP, CMC1, MARCHF5, BCKDHB, CGRRF1, DENND1A, REV1, EPGN, TAS2R30, SBF2, PURG, LRBA, AAK1, GADL1, PAPPA, EIF1B, SOCS6, HNRNPLL, ATRN, ANKRD30A, GBE1, LNP1, PDSS2, SPAG17, ACTBL2, BDH2, FCHSD2, RASGRF2, BARD1, IFNA14, NCKAP5, PKIA, ARID4A, PHF14, PKIB, NOL7, EIF2A, HECW2, FZD8, ANGPTL2, USP25, RHOB, PPHLN1, CHD1, HEMK2, REPS1, ADGRG1, IPO8, HSPD1, ENC1, RLBP1, B4GALT4, WDR70, DNASE2B, GREM2, SOBP, RIMS2, PPP2R2A, PRKAR2B, TAS2R19, KIAA1328, CWH43, VMP1, DDHD1, PREP, NEDD1, HERC4, COA1, DKK1, FOXB1, CASD1, MDM2, PIK3C2G, PLSCR4, TMEM168, EPB41L2, CSNK1A1L, ZCCHC2, EPHA5, KCNJ16, EEA1, KCNJ13, USP15, GABRB1, ENDOU, PJA2, CKAP2L, HGF, NTNG1, ODF2L, FAM114A2, CEP170, POM121L2, PTPRQ, PDE3A, TANC2, OSGIN2, FAM149B1, SKIC3, BTBD10, TMPRSS5, PALS1, HHIP, EPC1, AFF1, WNT2B, SCYL2, C11orf87, GNAT3, NOG, TRPS1, EPHA3, TMEM62, DYM, GPR161, GALR1, RAPGEF6, CD109, CDK14, CD200R1, NFKB1, SERPINE2, PROX2, MMS22L, CHSY1, FHL2, TMEM165, UBXN2B, NOC3L, FMOD, KCTD19, NCOA2, EVL, KCMF1, ZBTB2, RAB3GAP1, TGFBI, S100A10, CENPW, CLINT1, DCK, RRBP1, NR2F2, ERGIC3, KLF7, KPNA5, NEGR1, NIPAL4, DYRK2, SPEF2, TM4SF18, DNAJC5B, ZNF397, DCN, SETDB2, SNX27, TMEM196, SGO1, ADGRA3, TTC39B, TBC1D9, AKAP6, RFC3, ARMC8, STMN2, CYSLTR2, TSC22D1, MAP3K4, SEPTIN7, ACVR1, EEIG2, XXYLT1, ALG10B, RSRC1, ENOX1, KCTD16, AGR3, BATF3, ZNF438, INSM2, PGM1, REEP1, TWIST1, NAALADL2, DTWD1, ADAM17, PEAK1, NUBPL, HSD17B12, KCNMA1, TACR1, PDLIM5, CAMSAP2, PLSCR2, ZFR, KCNK2, UBE3D, LRRTM2, RETNLB, TRPC4, GLIPR1L2, GLRB, KBTBD8, ERLIN1, MAP3K2, RWDD3, GOLGB1, KCNA4, SH2D1B, TNS3, ELAC1, SASH1, SELENOP, MYO1B, PDE7B, BBOX1, FBLN1, VPS39, TMX3, EVA1A, DHODH, GRIA4, HMGA2, COL21A1, PRDM8, CDCA2, LVRN, FOXN2, C1orf105, YTHDC2, KCNIP2, ATL1, STH, CFH, CEP290, PGM3, SYNPO2, RUNX2, PUM3, BEND6, SNRK, TMCO5A, WNT5A, DHCR24, TMCC1, PALLD, CDKN3, YAP1, CCDC112, ADAMTS3, FZD4, SCMH1, LPAR3, OTOL1, ZIC1, FASLG, P3H2, EIF3H, PROS1, LRGUK, PRRC2C, PRICKLE2, SAMD5, PYGL, COL4A3, BBS5, TMEM232, C2CD5, FILIP1, SYTL2, THADA, IL1R1, LRRC40, ZC2HC1A, TULP4, FAM241A, PHYHIPL, PSMD14, MYG1, RC3H1, HNRNPK, AREG, CREB1, CCDC15, CENPF, OR52N4, SDCCAG8, SUV39H2, ASIP, GYG1, OTOGL, RPP21, GALNTL6, MECOM, CLEC14A, MEIS1, FBXL3, TET2, SGK1, COL12A1, THY1, DOK5, RRAS2, SSPN, RGPD2, TBPL2, RAD51AP2, LIPJ, LYPLAL1, OSTN, C6orf15, C1GALT1, LTBP1, TSPYL5, UBE2H, DYRK1A, STC1, SORCS3, ST8SIA6, PARP4, KCND2, CEP350, SHOC1, SWAP70, RB1, CCNL1, LPAR6, FBXO8, PTGER4, PLEKHA5, MED6, BTBD9, RNF146, TMEM207, CDC42BPB, SCOC, PELI2, CORO2B, CWC27, CFL2, DESI2, NMBR, ACVR1C, FKTN, MBL2, RGS18, BMPER, OR5B17, UPP1, SYT4, SIM1, FGB, TAOK3, E2F7, SNX16, PABPC1, SLC9B1, SATB2, POLE4, RDX, REV3L, SENP6, CWC22, CD47, KL, UGP2, FBXO38, CHD9, MRPS10, KLHL29, GPBP1, MACIR, TMEM171, NEK7, CIP2A, GMNC, HDIP1, WASF2, OSBPL6, PDE4D, GPATCH2L, CCDC14, COG3, ZFP36L1, KLHL20, XRN1, RRP8, ESR2, ANXA1, LDB2, MRPL42, HACL1, PPP4R4, PAM, EXOSC8, DERA, SEC24D, URI1, TMEM174, GALNT1, SPP1, AP3B1, DCT, TMEM184C, CEP44, SLC25A21, MAP3K20, F13B, RAD54B, TBC1D8, LCORL, GATAD1, NAMPT, DOCK9, CLIC4, BMP3, MYL12B, ZNF407, MED31, MYSM1, SPTSSB, MOCS2, KMT2C, UVRAG, DDAH1, UBA5, MBP, FBXL7, TMX4, LIPM, THSD4, UPP2, RGS17, BTAF1, OSBPL3, TMEM144, ACAA1, PPFIBP1, TIGD2, CAAP1, ZCCHC9, ACTL7B, ULK4, DTNBP1, SEC61G, NOAZFP, DYNAP, BTRC, SLC39A10, HYDIN, DDX60, MIPOL1, AGFG1, MSANTD2, SPG11, ODAD2, TRIM36, HTR1B, PHLDB2, ZMYM2, PSAT1, NSMAF, CXCL8, FAM124B, CHRM2, LIPK, CCNYL1, STPG4, ELF2, AKAP13, CH25H, SEC11C, PRPF39, MYOZ2, CEP128, ST8SIA1, ELF1, RIMS1, MINPP1, UBE2E3, SPARCL1, ROBO1, MTBP, ZC3H13, PNO1, PSMG2, SAP30, ZNF462, ADRB2, FRMD5, TRAF3, TBX3, ZNF451, CD96, EPAS1, FBLN5, VAC14, TRAF3IP2, SERPINC1, DSEL, ESYT1, RBMS1, ELMOD2, OXCT1, ATP6V1C1, CD55, VTA1, ASAP2, PRTFDC1, CTNNA3, COL8A1, TRIM59, PPP3CA, ARHGAP24, CDH13, PLAAT3, TLE4, TNPO1, CNOT7, FAT4, NPY4R, GORAB, DNER, TTC23, DNAJC14, GLS, TSLP, LIMK1, KIAA1614, LLPH, TINAG, RAB31, TEF, SLC22A2, NDUFAF4, DNAAF2, TEAD1, QTMAN, GLI3, PPP2R3A, GRIN2A, KCNU1, KCTD3, LRIG1, CTTNBP2NL, CAMKMT, ACSL4, NPAS3, EXOC2, SNX13, UACA, CYB561, ZMYND11, ADGRL3, UBE2D3, PRSS3, LUZP2, LUC7L3, SLC41A2, ANP32E, EN1, STARD4, ACTR3, CDC42BPA, GOLPH3L, CDH2, SMURF1, ZNF703, COPS2, DDR2, PPM1H, GCNT1, PTPN4, KERA, KHDRBS3, TFG, NECTIN3, NCOA6, SETD9, NR4A1, CDH20, SAXO2, TMPRSS11D, SP3, VIM, HMGCS1, P4HA1, PIGN, DGKH, UHMK1, CEP20, AZIN1, HTR7, MTMR2, PTPRK, ARL9, GALM, SERTAD2, CTSO, BBX, CENPO, MAPK1IP1L, MIS18BP1, HDHD2, PDE4B, SEMA3A, ATF7IP, MSR1, AP2B1, GALNT5, NR3C1, OMG, NLK, RREB1, STT3B, SMYD2, EDN1, NRXN3, LSAMP, TANK, PIK3CA, C2CD3, PARD3, PRCP, ETV3L, MRPL19, ASPN, ATG5, RGS22, VPS50, ABCC9, MTX3, ABCC4, SLC38A6, WASL, YLPM1, CCDC171, KCNMB4, ARID2, KLRC4, TEC, IRS1, SPRY4, ATP8B1, SEMA3D, TMED7, PLCL2, GAP43, PHF3, XPO6, GPR21, ARHGAP18, FRA10AC1, ZIC4, COL5A2, MUSK, TRMT9B, GPR15, IL12A, TMEM26, PLPPR4, USP24, FECH, MAD2L1, FLRT2, CNOT2, WDR41, GPR85, TFPI2, BLID, TSC22D2, NMT1, PDGFC, WASHC4, KRTAP4-12, API5, CCDC82, RERGL, SCP2, RTCA, FGF14, CCDC6, NBAS, NCOR1, HECA, FAM3C, NOCT, N4BP2L1, KLHL42, SUCLA2, KCNIP4, RFPL4B, RIC1, CFAP20DC, THPO, ELL2, VANGL1, PLAG1, DYNC2H1, ZNF337, RBPJ, TFAM, TAS2R1, DNM3, CAST, CENPC, IPCEF1, ACP3, RAD51B, MIGA1, SERP1, SRRM1, OR51B4, VEGFC, GPR87, POU1F1, SUMO4, PHKG2, ST3GAL6, PDE5A, RUNX1, C5orf24, ETNK1, AADAC, IPO9, EFL1, SLIT2, ABCA12, EOMES, FIP1L1, HNRNPF, HMGCR, PCDH10, NPHP1, AGTR1, PTPRM, NRP2, LPCAT2, FBXL17, ISL2, XPOT, NIT2, FAM193A, ANKRD17, MPLKIP, WDR75, ADGRB3, SIK2, LRRN3, WDR19, KHDC4, U2SURP, RPL10L, POPDC3, IRS2, ASPH, MORC3, PAQR3, ARHGAP22, EXOSC6, PALMD, CPSF2, PEX3, ZNF780B, SREK1, SIX1, KRR1, SELENOF, PAX6, CERT1, TPM1, SPRY1, DDIT4L, QSOX1, TRAK2, RNF145, ZEB1, ADNP, UBE2V2, HIVEP3, TMEM65, VPS41, MAST2, HIBADH, LRTM2, TBCA, PIP4K2A, CNTLN, SYT1, PXN, DNHD1, COX7A2, CHN1, PRSS23, RBMS3, KCNE4, BNC1, LSM8, FAM13A, SEPTIN10, COL3A1, ARHGAP21, CXCL10, SERAC1, LGALS3, NIBAN1, CALML4, NRBF2, SEPSECS, EHBP1, SNRPF, TBX18, TACC1, OIT3, GPBP1L1, KCNJ8, TLK1, TLR5, CAMK4, FERD3L, CLDN18, CCR1, NR1I2, PKP4, ALMS1, IGF2BP1, CDS1, BAZ2B, BIRC6, ERAP1, RGS4, SREK1IP1, DHRS12, ARHGEF28, BBS12, ADAMTS12, RAP2B, ZBTB8A, SH3GLB1, ITGB1, MAPK10, INTS7, NEMP2, SLC4A7, ECI2, TUBE1, ARHGAP29, EFEMP1, SETD5, CRB1, SEMA5A, GOPC, BTBD7, LPAR1, ENPP1, OMA1, SLC5A3, EXOC6B, SVIL, PBX3, ZCCHC14, NR5A2, PXDN, LOXL2, CLNK, SLITRK1, TMOD3, SCFD1, MGAT4A, HAPLN1, SHC4, CYP26C1, SDC2, OSBPL8, PRTG, CBLB, DCBLD2, RTN4, LMNTD1, PDS5A, UPK1B, CFAP300, EPHA4, FANCL, KLHL8, CAV2, STPG1, GULP1, IBTK, IL18R1, GIN1, ENPP2, ITPR2, PCCB, MBD2, VPS29, CCBE1, RGS5, ZNF106, POLR2M, DENND1B, ADRA1D, PCNX4, ESR1, PYDC2, CORO6, NCR2, SUCO, SOS1, LAMC1, CNTRL, EYS, ATP5F1C, CCNT2, MANBA, CLMP, NTN4, ESD, ECT2, MDH1, COP1, MIA3, RNF150, HLX, MIOS, LCOR, CNOT6L, SMARCA2, STAB2, TOP2A, POMZP3, MANF, MRC2, RPF1, LACC1, RAB11A, ZNF207, KICS2, FGL2, UGT8, VCAN, CCDC85A, CEP112, FYB1, WASHC3, PARD6B, ERP44, HSPA4L, NRG1, THBS4, SERPINB11, BCAS3, ABI3BP, LRRK1, MYEF2, PABPC4L, RHOBTB1, RNF169, CSNK1G3, GPR22, CDK6, ZC3H6, WNT11, CLDN1, KPNB1, PSPC1, LY75, SMAD1, CDK2AP2, C9orf40, NOX3, CFAP91, SRBD1, TMEM236, RAPGEF2, RAB28, SLC38A2, LYPD1, ARHGAP32, TFEC, RGS1, LPP, VPS13C, MTFR2, CDH4, THBS2, SLTM, ATP2B1, XRN2, HTR2A, DYNC1I2, NFIB, CSTF3, TMEM64, TTC28, LXN, FBXL4, CLTC, PRRX1, LRIG3, GAB1, SIRT1, DMP1, ANO3, KDELR2, DPYD, GTF2B, SP140L, KLF3, FASTKD2, MNS1, C1orf226, RTKN2, BACH1, UFM1, GNAL, ZNF233, ARHGAP12, GNA14, PRPH, LRRC28, ALCAM, SCLT1, COL11A1, IQCJ, CAVIN4, MROH9, TEK, EDIL3, GREM1, ERGIC1, NDST4, PTGIS, REEP3, GPR25, ZSWIM2, CD36, EIF3M, MYH15, ANK3, COLEC10, SYNC, HEATR6, CTU1, FANCM, IMMP2L, GPSM2, CRLS1, EYA3, NR2C1, TBK1, FNBP1L, PMAIP1, TNIK, NOTCH2, WNK1, TBC1D5, TBC1D4, UBE2R2, TYR, GASK1B, RUBCNL, LEAP2, SHISAL2B, SUCNR1, LIN7A, TMEM60, ZAR1, CAPZA1, CCDC34, APLF, MSRB3, GNG2, FBXW7, COMMD6, CEP126, FGF7, NEIL3, PRKCE, CAVIN2, PTBP3, NUP42, FCGR1A, FUT8, SLC24A2, AFG2A, TP63, SPTLC3, SEMA4G, RPL31, GOLPH3, LMAN1, DNAH7, TMTC3, ZNF214, LARP1B, HECTD2, PDZRN3, PTN, CDH11, THEMIS, PTEN, RHEB, RAB7A, PPP1R12A, H2AZ2, CRIPT, DTNB, SLCO6A1, HMHB1, IGF2BP3, ATP8A2, SGCZ, PPA2, DCAF4L2, PIGK, CEP152, STAG1, RAPH1, DOCK3, NFATC1, CPED1, MED30, CDC40, CIZ1, CDKAL1, RNF152, FMN1, AMIGO2, XIRP2, TAPT1, CTXN3, CARHSP1, TCEA1, HNRNPA3, SEMA3E, DENND11, SLC8A1, NALCN, TBX2, ASAH2, EGFLAM, SERPINB8, P4HA2, UBN2, RAB38, PRG4, FBN2, SLC25A17, IFIT5, ARID5B, IQGAP1, MAP3K1, THBS1, HSPA13, MAP4K4, SPTAN1, MC4R, ABCA13, COL14A1, BCAP29, INPP4B, MLNR, MTRR, PIGF, TNKS2, SDC3, KLRC1, EFHC1, METTL21C, GPR149, BUB1, WDSUB1, SRSF11, GLIPR1, DMRTA1, PPP1R17, RIOK2, SLC7A11, SCN3A, RRP15, MED21, SLC10A7, UHRF2, B9D2, UBQLN1, LIPC, ATF7, COL17A1, IFNGR1, KIF14, PPP1R1C, TMEFF2, MED13L, PLCB1, ATXN1, KPNA1, TMEM185B, GNG10, ANGPTL3, HELZ, ASB17, THUMPD2, IRF2BP2, JAG1, IL37, SIK3, STARD13, CUL3, ZNF385D, ITGA8, KATNAL1, RBBP6, ZC3H15, MRPL13, ORMDL1, FEZF2, NAPG, AACS, CBLL1, USP53, MMUT, GPR151, CEACAM8, HDAC9, ABCG2, PITRM1, PTX3, SUB1, ALKAL1, RAB18, DPM1, COBLL1, JUN, TRPC7, TNFRSF11A, PRMT6, TUT7, PUM2, ATP6V1H, CATSPERT, QPCT, POU2F1, PRKAA1, PODXL, CLDN14, MRPL1, DKK2, MYF6, VAV3, ARL4A, SLC6A15, CAB39L, IGFBP3, NABP1, PSD3, PDS5B, APOBEC4, SCCPDH, CDKL4, ZNF716, ZNF311, AADACL2, SELPLG, TBC1D12, SMG1, ANGPTL5, SAMD9, SLC16A1, MNAT1, HS3ST1, VPS4B, DDX60L, NFAT5, COL5A1, SOX9, ZCCHC7, SHQ1, BRINP3, AGBL3, SAMD13, TMCO2, NAB1, PARD3B, STARD6, SAV1, INHBA, GLCE, ZNF474, FHOD3, EHHADH, ENKUR, SCHIP1, HEPACAM2, MPP7, GKN1, INTS8, MCC, EXOC4, POU2AF2, ERC1, CDC42EP3, OMD, AMN1, TSPAN5, USP32, RNF182, NPSR1, MAPKAP1, FN1, NDE1, ATP5MC3, PHLPP1, PCDH18, NEK10, LATS2, OXR1, DLG2, ERAP2, MAP2, DYNC1H1, RPRD2, USP28, CALM2, DDX10, MTAP, SESN1, C1orf53, PIK3C3, ATG16L2, LEMD3, MCM8, TARS1, SMCO2, PCGF5, AOX1, SDHB, ZFP91, NCAM2, TIPARP, IKZF3, TNFRSF11B, ZFHX4, RFX3, SRFBP1, PRDM1, PRKCI, G2E3, SEMA3C, HMGCL, ITSN1, RPS23, RBMS2, CSNK1A1, METAP1D, SLC10A4, ANKS1B, NCKAP1, GHSR, RIN2, BTD, SLC25A26, FGF20, RASAL2, RBBP8, INTS6, CCDC43, ITGA7, MTX2, IL1RAP, DCLK3, LRMDA, SPRED1, WDR36, FUBP1, COA5, CRADD, TMEM14C, MARCHF11, POSTN, FAM76B, PRKAA2, RASSF9, FGF12, C8orf48, HCAR2, CLASP2, PRDM5, TRMT5, PLCB4, EXT1, PTGS2, SAMM50, PLA2G4A, FEN1, SLC24A5, ARSJ, TRMT1L, SRP9, USP14, FILIP1L, ARMC2, ATP6V1A, ATM, ADAM28, USP13, ARHGAP5, MYB, RAB27B, GAS7, CEP162, CRCP, MEX3B, DPYS, GPATCH4, KCNMB3, ZCCHC10, OR2AE1, DCLK2, MAN1A2, DAZL, RERE, C18orf63, ACER3, CRISPLD2, IL17D, ERMP1, TTC7B, OTUD1, SLC16A7, SS18, DPP8, RNF114, AK9, LSMEM1, CSRP2, EEF1E1
Column: mmc2.xls-HG_inter-no_WT_union_homer_anno-Nearest_Ensembl
Caption: genomic binding sites between WT and HGPS cell lines are provided in Table 3, **Table 4**  Table 4HGPS-specific sites

Paper: PMC4248721 (part 2 of 5)
